Paper: PMC12105977
Source: Rummagene, which extracts columns of genes from supplementary tables. Genes are given as human symbols even where the study used another organism, and not in the table's order.

Column: prs-155-00915-s002.pdf-6-
Genes (6): RPS18, RPS20, RPS19, RPS21, RPS16, RPS17

Column: prs-155-00915-s002.pdf-10-
Genes (5): RPS16, RPS18, RPS19, RPS15, RPS17
